Source: Rummagene, which extracts columns of genes from supplementary tables. Genes are given as human symbols even where the study used another organism, and not in the table's order.

Genes (15): ITPRID2 EMILIN3 RHBDF1 SEMA4G ARL3 TNFRSF11B IGF2BP2 PTGFRN ARL9 IGFBP2 EMP3 ADAMTS3 RYR3 ABCC3 KLHL9
Column: Table2.XLSX-chengbiao-Gene
Caption: Click here for additional data file

Paper: PMC8983898
